Paper: PMC5340569
Source: Rummagene, which extracts columns of genes from supplementary tables. Genes are given as human symbols even where the study used another organism, and not in the table's order.

Column: v1.xml-Table_I-Gene
Genes (12): PTCH1, NOG, NTN1, PAX7, IRF6, MAFB, MSX1, VAX1, ARHGAP29, FOXE1, FGFR2, BMP4

Column: v1.xml-Table_III-First_Gene
Genes (5): MAFB, NOG, ARHGAP29, MSX1, IRF6

Column: v1.xml-Table_III-SecondGene
Genes (5): FOXE1, NTN1, MAFB, MSX1, PAX7

Column: v1.xml-Table_IV-First_Gene
Genes (6): ARHGAP29, MSX1, FGFR2, NOG, MAFB, BMP4

Column: v1.xml-Table_IV-Second_Gene
Genes (7): PTCH1, FGFR2, PAX7, ARHGAP29, NOG, NTN1, IRF6
